Paper: PMC11941210
Gene lists read by software from the paper's tables and supplementary files (Rummagene). Names were converted to human gene symbols, whatever the organism studied; row order is not kept.

Column: cells-14-00395.nxml-Table_1-Gene
Genes (11): CXCL1, CXCL6, CXCL8, IL6, MMP1, MMP13, MMP3, NEO1, NTN4, UNC5B, VCAM1
